Source: Rummagene, which extracts columns of genes from supplementary tables. Genes are given as human symbols even where the study used another organism, and not in the table's order.

Genes (45): EIF3H LAD1 ACTN2 CAPZA1 PLEC PSMA4 ARPC1B GNAI2 HADH CANX LDHA GAPDH LIMA1 PRMT5 AKAP12 ACTR2 VPS52 PSMB5 RPL5 CAPZB ENO1 EIF4B GNA12 EEF1B2 TMOD3 DNAH8 ARPC5 PSMC5 ACTN1 TPM1 FSCN1 ACTR3B GNG12 CTTN TTR TPM3 SEPTIN7 UQCRC2 ARPC2 ARPC3 ACTG1 WDR77 GNB1 EIF3D TUBA4B
Column: mmc4.xlsx-Sheet1-Unnamed_2

Paper: PMC12860641
